Paper: PMC10277651 (part 2 of 3)
Source: Rummagene, which extracts columns of genes from supplementary tables. Genes are given as human symbols even where the study used another organism, and not in the table's order.

Column: Table_3.xlsx-Sheet1-gene1
Caption: Click here for additional data file
Genes (1406): ABAT, ABCA2, ABCB4, ABCC2, ABCC6, ABHD14B, ACAP1, ACBD4, ACBD7, ACER2, ACOD1, ACP7, ACSL3, ACSM3, ACSM5, ACTC1, ACTG2, ACTN3, ACTRT3, ACVRL1, ADAM20, ADAM28, ADAMTS14, ADAMTS15, ADAMTS2, ADAMTS3, ADAMTS4, ADAMTSL4, ADCY8, ADGRA2, ADGRB2, ADGRB3, ADGRL3, ADHFE1, ADPRM, ADRA1B, ADRA2A, ADSS1, AGER, AGTR1, AHI1, AK5, AK7, AKAP5, AKR1B1, AKR1B15, AKR1C1, AKR1C2, AKR1C3, ALDH18A1, ALDH1A2, ALDH1L2, ALDH2, ALDOC, ALKBH8, ALOXE3, ALPK2, AMDHD1, AMDHD2, AMIGO1, AMN1, AMOT, AMPD2, ANG, ANKDD1A, ANKRD31, ANKS1B, ANO8, AOC2, AOC3, APOBEC3D, APOLD1, ARF4, ARFGAP1, ARG2, ARHGAP28, ARHGAP44, ARHGAP6, ARHGAP9, ARHGEF17, ARHGEF19, ARHGEF25, ARMC6, ARMCX4, ARRDC4, ARTN, ARVCF, ASAP3, ASB16, ASIC1, ASIC3, ASNS, ASPH, ASPHD1, ASPRV1, ATF4, ATF5, ATP1A2, ATP1B2, ATP6V1B1, ATP6V1C1, ATP6V1G2, ATP8B4, ATRIP, AUNIP, AURKC, AVIL, AZI2, AZIN2, B3GALT5, B3GNT7, B4GALT1, BACH1, BANK1, BBLN, BCAN, BCL2A1, BCL2L11, BCL6, BDH1, BEAN1, BEST3, BET1L, BEX4, BLM, BMF, BMP3, BMP6, BMPER, BRCA1, BRI3BP, BRINP1, BRIP1, BRMS1, BRSK1, BSN, BTC, BTG2, BTN3A1, BTN3A2, BTN3A3, BYSL, C11orf71, C11orf96, C12orf43, C19orf38, C1QL1, C1QL4, C1QTNF2, C1QTNF3, C1orf198, C5AR2, C6orf62, CA9, CABP1, CACNA1G, CACNG7, CADM1, CADM2, CADM3, CALB2, CALY, CAMK2A, CAMTA2, CAPN3, CAPS, CAPS2, CASP2, CBLN3, CCAR1, CCBE1, CCDC121, CCDC137, CCDC138, CCDC183, CCDC33, CCDC62, CCDC81, CCDC85C, CCDC86, CCDC89, CCDC9, CCL26, CCND1, CCNE2, CCNG2, CCT2, CD163, CD2, CD226, CD34, CD72, CD83, CDC25A, CDC45, CDC6, CDCA4, CDCP1, CDH23, CDHR3, CDHR4, CDK18, CDK5R2, CDKN1A, CDKN1B, CDKN1C, CDKN2D, CDR2, CDS1, CEBPD, CEMIP, CENPM, CENPP, CENPS, CENPU, CEP135, CFAP184, CFAP206, CFAP44, CFAP96, CFB, CGNL1, CH25H, CHAC1, CHAC2, CHAF1A, CHAF1B, CHAMP1, CHMP1B, CHMP6, CHPF, CHRDL1, CHRM2, CHRM3, CHST1, CHST10, CHSY3, CIMAP1B, CIMAP3, CKB, CLCF1, CLCN6, CLCNKA, CLDN14, CLDN2, CLDN7, CLDND2, CLEC18B, CLEC2A, CLIC3, CLN6, CLSPN, COA3, COA7, COG6, COL11A1, COL11A2, COL19A1, COL1A2, COL21A1, COL28A1, COL3A1, COL4A3, COL9A2, COLEC10, COQ8A, CPN2, CPNE9, CPZ, CRB1, CREB3L3, CRELD1, CROT, CRPPA, CRYAB, CRYL1, CRYM, CSDC2, CSF3, CSGALNACT1, CSRP2, CSRP3, CTF1, CTH, CTNNA2, CTNS, CTPS1, CTRL, CTSO, CTXN1, CUL7, CXCL2, CXXC4, CYP11A1, CYP19A1, CYP1B1, CYP27B1, CYP2E1, CYP39A1, CYP3A5, CYTIP, DAB2, DACH1, DACT3, DAPK1, DAPL1, DAZL, DBP, DCLK2, DCLRE1A, DCLRE1B, DCT, DCTPP1, DDIAS, DDIT3, DDIT4, DDIT4L, DDX20, DDX28, DDX31, DDX39A, DDX52, DDX56, DEDD2, DENND3, DEPP1, DERL3, DES, DGAT2, DGCR8, DHCR24, DHCR7, DHODH, DHRS1, DHX34, DHX37, DHX58, DIRAS1, DIRAS2, DISP2, DKK1, DKKL1, DLG2, DLG4, DLL1, DLX2, DLX6, DMGDH, DMKN, DNAAF3, DNAH2, DNAI1, DNAI3, DNAJC1, DNAJC9, DNHD1, DNM3, DOK3, DOLK, DOT1L, DPYSL4, DRC3, DRC7, DRC8, DRD4, DRGX, DTL, DUOXA1, DUS3L, DUSP1, DUSP6, DUSP8, E2F2, E2F8, EAF2, ECM2, EDNRB, EEF1AKMT3, EFNA3, EGF, EGLN3, EGR2, EHD1, EID3, EIF4A2, ELANE, ELF3, ELL2, ELL3, ELOVL5, ENC1, ENPP2, ENPP3, EPB41, EPB41L4A, EPC2, EPHA5, EPHB3, ERBB4, EREG, ESCO2, ESM1, ESRRB, ETS1, EVI2B, EVL, EVX2, EXD3, EXO1, EXO5, EXOC6, EXOG, EXOSC2, EXOSC3, EXOSC4, F11R, F2RL2, FADS2, FAIM2, FAM111B, FAM114A1, FAM117A, FAM124A, FAM131C, FAM167B, FAM169A, FAM193B, FAM219A, FAM222A, FAM229A, FAM8A1, FANCM, FASN, FBLN2, FBXL15, FBXL8, FBXO10, FBXO2, FBXO28, FBXO32, FCGR2A, FCRLA, FDFT1, FDX2, FEN1, FERRY3, FGD3, FGF11, FGF12, FHIT, FHL2, FIBCD1, FICD, FKBP7, FLCN, FLI1, FLVCR2, FN3K, FOSB, FOSL1, FOXN3, FOXO4, FOXRED2, FRMD7, FRY, FSAF1, FSIP1, FXN, FXYD1, FZD1, FZD7, G0S2, GAB2, GABARAPL1, GABBR1, GABRA2, GABRB1, GABRR2, GADL1, GALNT15, GALNT16, GARIN1A, GAS2, GATA3, GATM, GBP2, GBP4, GBP5, GCG, GCKR, GCNT3, GDF15, GDPD5, GDPGP1, GEMIN4, GEN1, GFPT1, GGT5, GINS1, GINS2, GINS4, GIPR, GJD3, GLI1, GLRX2, GMNC, GNAL, GNAO1, GNAT2, GNG7, GNRH1, GOLGA2, GOLT1B, GP1BB, GPATCH4, GPC2, GPC5, GPM6A, GPR150, GPR155, GPR173, GPR75, GPRASP1, GPRC5A, GPRC5B, GPRIN3, GPT, GRB7, GRHL1, GRID2, GRIK1, GRIK2, GRIN2A, GRIN3A, GRIP2, GRM1, GRM8, GRWD1, GSDMB, GSG1, GSTA4, GTF2H1, GUCA1B, H1-0, H1-10, H2AC8, H2BC21, HAND2, HAPLN2, HAS3, HBEGF, HCFC1R1, HDAC5, HEATR3, HEATR5A, HECA, HELLS, HERPUD1, HES1, HES6, HES7, HESX1, HGH1, HHIPL1, HILPDA, HK2, HLF, HLX, HMGCR, HMGCS1, HNRNPM, HOPX, HOXD1, HOXD12, HOXD3, HR, HSBP1L1, HSD11B1, HSD11B1L, HSD17B6, HSP90B1, HSPA2, HSPA4L, HSPA5, HSPB3, HSPG2, HTRA4, HYAL1, ICAM5, ID1, ID4, IDH2, IDI1, IER3, IFITM1, IFT20, IGFN1, IKBKE, IL12RB1, IL15, IL17B, IL18R1, IL1B, IL1R1, IL20RB, IL21R, IL24, IL4I1, IMP3, IMPA2, INAFM1, ING1, ING4, INHBE, INKA2, INPP5D, INPP5J, INSC, INSIG1, INTS9, IRX5, ISL1, ISM1, ISYNA1, ITGA10, ITGA9, JAG2, JAK3, JAM2, JMY, KALRN, KAZALD1, KBTBD8, KCNA4, KCNAB2, KCNAB3, KCND2, KCNE2, KCNE3, KCNE4, KCNH7, KCNIP2, KCNIP4, KCNJ9, KCNK2, KCNK6, KCNMB4, KCNN3, KCNQ4, KCNT2, KDELR2, KDELR3, KDM7A, KDM8, KDR, KIAA0825, KIAA1755, KIF24, KIF5A, KIFC2, KIZ, KLC4, KLF17, KLF2, KLF4, KLF8, KLF9, KLHDC7B, KLHL21, KLHL24, KLHL31, KLKB1, KLRC3, KRABD1, KRT15, KRT16, KRT34, KRT75, KRT8, KRTAP4-1, KYAT1, L3MBTL1, L3MBTL2, LAMB3, LAMC3, LANCL2, LAYN, LBH, LBP, LCMT2, LDAF1, LDB2, LDB3, LDHD, LENG8, LEPR, LGI1, LGI4, LHB, LHPP, LHX9, LIF, LIN7B, LINGO2, LIPC, LIPE, LIPG, LMAN1, LMCD1, LMLN, LMO4, LMOD1, LMTK3, LNP1, LONRF2, LONRF3, LOX, LOXL4, LRAT, LRGUK, LRMDA, LRP1B, LRP2BP, LRRC1, LRRC4, LRRC46, LSAMP, LSG1, LSMEM1, LSP1, LTBP2, LURAP1L, LVRN, LY6D, LY6G5C, LYAR, LYPD3, LYRM9, LYVE1, MACROD1, MAD2L1BP, MAF, MAGED1, MAGEF1, MAGEH1, MAK16, MAML3, MAOA, MAP2, MAP3K7CL, MAP3K8, MAP6D1, MAPK13, MAPK8IP2, MAPT, MARCHF1, MARCHF4, MARS2, MAST1, MATN2, MBOAT4, MCEE, MCF2L2, MCHR1, MCL1, MCM10, MCM2, MCM3, MCM4, MCM5, MCM7, MDGA2, MDM2, ME3, MED17, MED8, MEDAG, MEF2C, MEGF6, MEIG1, MELTF, MILR1, MINAR1, MINDY4, MISP, MISP3, MKNK2, MLXIPL, MMACHC, MMP28, MMS22L, MRM2, MRPL1, MSC, MSH2, MSMO1, MST1, MT1M, MTARC2, MTBP, MTERF1, MTFR2, MTHFD2, MTSS1, MTTP, MTUS2, MUC1, MUL1, MVD, MXD3, MXI1, MXRA8, MYLK2, MYO15A, MYO18B, MYO7B, MYOG, MYOM1, MYOZ2, MYRF, N4BP2L1, NAALADL2, NADK2, NAMPT, NAPRT, NAT1, NAT10, NAT14, NAT16, NAV3, NBAS, NCAM2, NCAPG, NCBP1, NCF2, NCOA5, NDNF, NEBL, NEUROD1, NFATC4, NFE2, NFIL3, NFKB2, NFKBIB, NFRKB, NHSL1, NID1, NIFK, NIP7, NKPD1, NLN, NLRP3, NMB, NME5, NOL11, NOL4, NOL8, NOL9, NOP14, NOP16, NOP2, NOP53, NOP56, NOTUM, NPAS1, NPAS3, NPFFR1, NPIPB15, NPR3, NR0B1, NR4A1, NR4A2, NR4A3, NRCAM, NRG3, NRN1, NRP2, NRROS, NT5M, NTN5, NTNG2, NTSR1, NUDT18, NUFIP1, NUP35, NUTM2A, NUTM2D, NXF3, NXNL2, NXPH3, NXPH4, NYAP1, ODAD1, ODAPH, ODC1, OMP, OPN4, OR2AG2, ORC1, ORC5, OSBPL7, OSCAR, OTUD1, OTUD6B, OVGP1, OXTR, P2RY4, P3H2, PADI1, PAGE2B, PAK1IP1, PAK6, PALB2, PALM2AKAP2, PAPPA2, PAPSS2, PAQR6, PAQR9, PASK, PBDC1, PCBP3, PCDH10, PCDH15, PCDH18, PCDHGB7, PCED1A, PCED1B, PCK2, PCSK4, PDCD4, PDCL3, PDE12, PDE1C, PDE3B, PDE4A, PDF, PDGFRB, PDIA5, PDK4, PDRG1, PDSS1, PDZD7, PELI1, PELI2, PER1, PERM1, PEX39, PFAS, PGM2L1, PGM3, PGRMC2, PHGDH, PHKG1, PHLPP2, PHYHIP, PIANP, PIERCE1, PIERCE2, PIH1D2, PIK3IP1, PIM1, PINX1, PIP5KL1, PIPOX, PIR, PKD1L2, PLAT, PLAU, PLCD4, PLCE1, PLCXD2, PLD1, PLD6, PLEKHA7, PLEKHF1, PLPP3, PLXNA2, PLXNB3, PLXND1, PNCK, PNO1, PNPLA7, PNRC1, POFUT2, POLR1A, POLR1B, POLR1G, POLR3B, POLR3D, POMK, POU2F2, POU3F2, PPAN, PPARGC1B, PPFIA3, PPFIA4, PPL, PPM1H, PPM1J, PPM1K, PPM1L, PPP1R10, PPP1R13L, PPP1R3E, PPP1R3G, PPP1R9A, PPP4R4, PRCD, PRIM1, PRKN, PRMT6, PROC, PROK2, PRPH, PRR18, PRR22, PRR36, PRRC1, PRRT1, PRRT2, PRSS27, PRSS35, PRSS53, PRX, PSAT1, PSD2, PSD4, PSMC3IP, PSME3, PTAFR, PTCH1, PTER, PTPRF, PTPRH, PYCR1, PYCR3, PYY, QPCTL, QRICH2, RAB11FIP4, RAB15, RAB17, RAB26, RAB33A, RAB36, RAB37, RAB3A, RAC3, RAD51AP2, RAD51C, RALGPS1, RANBP3L, RAPGEF3, RAPGEF4, RAPGEF5, RASA4, RASEF, RASSF4, RBL1, RBM24, RBM38, RBM43, RBM44, RBM45, RBM46, RBMS3, RCN3, RCOR2, RDM1, REEP6, REM2, REPS2, RFPL4B, RFTN2, RHBDL1, RHBDL2, RHOBTB1, RIMBP3, RIOX1, RMI1, RNASE4, RND2, RND3, RNF122, RNF208, RNF6, RORB, RORC, RPAP2, RPF2, RPS10, RPS6KA2, RPTN, RPUSD1, RRP1, RRP15, RRP36, RRP9, RRS1, RSPH4A, RSRP1, RTBDN, RTN2, RUMY2, RUSF1, RYR1, S1PR2, S1PR5, SAMD14, SAMD15, SAMD5, SAP25, SAT1, SAXO4, SCARF2, SCD, SCG2, SCGB2B2, SCLY, SCN1A, SDHAF1, SDK2, SEC23A, SEC24A, SEC31B, SELENBP1, SEMA3B, SEMA4G, SEMA6B, SEPTIN1, SERPINA5, SERPINB2, SERPINB3, SERPINB4, SERPINB8, SERPIND1, SERPINH1, SERTAD1, SERTAD4, SESN3, SETD5, SETMAR, SF3B4, SFR1, SGCA, SGCG, SGK2, SH2B3, SH2D3C, SH2D5, SH3BGR, SH3YL1, SHBG, SHISAL1, SIAH2, SIGLEC9, SIM1, SLC12A5, SLC12A8, SLC14A2, SLC15A2, SLC16A6, SLC17A5, SLC1A1, SLC1A2, SLC1A5, SLC22A14, SLC22A17, SLC24A3, SLC25A19, SLC25A23, SLC25A41, SLC26A8, SLC26A9, SLC27A1, SLC29A2, SLC29A4, SLC2A12, SLC2A3, SLC2A4, SLC33A2, SLC35F1, SLC36A1, SLC43A2, SLC44A4, SLC48A1, SLC4A3, SLC4A5, SLC5A12, SLC5A3, SLC6A12, SLC6A6, SLC6A9, SLC7A11, SLC7A5, SLC9A9, SLCO2B1, SLIT3, SLITRK3, SMIM14, SMOX, SMTN, SMTNL2, SNAI1, SNAI2, SNCG, SOAT2, SOCS2, SOD2, SORBS1, SORCS2, SOX15, SP5, SPAG4, SPARC, SPATA4, SPEF1, SPHK1, SPICE1, SPIN2B, SPINT2, SPOCK2, SPOCK3, SPOUT1, SPRY4, SPTBN2, SPTBN4, SQLE, SRGAP2C, SRGAP3, SSBP2, SSX1, ST6GALNAC3, ST8SIA1, ST8SIA4, STAC2, STAR, STARD4, STARD5, STAT4, STAT5A, STING1, STK32C, STON1, STON2, STX1A, STXBP6, SURF2, SYCE1L, SYCP2, SYNDIG1, SYNM, SYP, SYT13, SYT7, TACR1, TACSTD2, TAF9B, TAGLN, TAS2R19, TAS2R20, TAS2R31, TBC1D8B, TBX19, TBX6, TCEA2, TCF21, TCIM, TDRD12, TEKT2, TEKTIP1, TELO2, TENM2, TENT5B, TENT5C, TESK2, TEX10, TFAP2A, TFAP2E, TGFB2, TGFB3, TGFBRAP1, TGS1, THAP2, THEMIS2, TIAM2, TIGAR, TIGIT, TIMP3, TIPIN, TKT, TLCD5, TLE2, TLR10, TLR3, TM4SF1, TMC1, TMCC2, TMED6, TMEM106A, TMEM119, TMEM129, TMEM132B, TMEM178A, TMEM200A, TMEM200B, TMEM214, TMEM39A, TMEM59L, TMEM79, TMEM8B, TMOD1, TMOD4, TMPRSS15, TMT1A, TNF, TNFAIP6, TNFRSF10C, TNFRSF10D, TNFRSF12A, TNFRSF13C, TNFRSF9, TNFSF14, TNNC1, TNNI3, TOE1, TOGARAM2, TOR4A, TP53I3, TPD52L1, TPST2, TRABD2B, TRAPPC9, TRIB3, TRIM26, TRIM69, TRMT10C, TRMT6, TRMT61A, TRPM3, TRPV1, TSC22D3, TSEN2, TSHZ2, TSLP, TSNAXIP1, TSPAN1, TSPAN10, TSPAN13, TSPAN15, TTBK2, TTC3, TTC32, TTLL3, TUB, TVP23A, TWIST1, TXNIP, TXNRD1, UBE2V1, UBR7, UCP3, UHRF1, ULK1, UMPS, UNC5B, UNC5CL, URB2, UTP14A, UTP15, UTP20, VAMP1, VCAM1, VEGFD, VILL, VMA12, VNN1, VTN, VWCE, VWF, WDCP, WDR4, WDR74, WDR77, WIPI1, WNT2B, WTAP, XBP1, XYLB, ZBED5, ZBTB22, ZBTB5, ZC3H12A, ZC3H12B, ZC3H4, ZC3H6, ZC3HAV1L, ZCCHC7, ZDHHC11, ZFC3H1, ZFP36L1, ZNF25, ZNF268, ZNF367, ZNF385B, ZNF469

Column: Table_3.xlsx-Sheet1-gene2
Caption: Click here for additional data file
Genes (1459): ABCB4, ABCC2, ABCC6, ACBD4, ACBD7, ACOD1, ACSL3, ACSM3, ACSM5, ACTN3, ACTRT3, ACVRL1, ADAM20, ADAM28, ADAMTS14, ADAMTS15, ADAMTS2, ADAMTS3, ADAMTS4, ADAMTSL4, ADCY8, ADGRA2, ADGRB2, ADGRB3, ADGRL3, ADHFE1, ADRA1B, ADRA2A, ADSS1, AGER, AGTR1, AHI1, AK5, AK7, AKAP5, AKR1B1, AKR1B15, AKR1C1, AKR1C2, AKR1C3, ALDH18A1, ALDH1A2, ALDH1L2, ALDH2, ALDOC, ALKBH8, ALOXE3, ALPK2, AMDHD1, AMDHD2, AMIGO1, AMPD2, ANG, ANKS1B, AOC2, AOC3, APOLD1, ARF4, ARFGAP1, ARG2, ARHGAP28, ARHGAP44, ARHGAP6, ARHGAP9, ARHGEF17, ARHGEF19, ARHGEF25, ARMC6, ARRDC4, ARTN, ARVCF, ASAP3, ASB16, ASIC1, ASIC3, ASNS, ASPH, ASPHD1, ASPRV1, ATF4, ATF5, ATP1A2, ATP1B2, ATP6V1B1, ATP6V1C1, ATP6V1G2, ATP8B4, AURKC, AVIL, AZI2, AZIN2, B3GALT5, B3GNT7, B4GALT1, BACH1, BANK1, BBLN, BCAN, BCL2A1, BCL2L11, BCL6, BDH1, BEAN1, BEST3, BET1L, BEX4, BLM, BMF, BMP3, BMP6, BMPER, BRCA1, BRI3BP, BRINP1, BRIP1, BRMS1, BRSK1, BSN, BTC, BTG2, BTN3A2, BTN3A3, BYSL, C11orf96, C12orf43, C1QL1, C1QL4, C1QTNF2, C1QTNF3, C1orf198, C5AR2, C6orf62, CA9, CABP1, CACNA1G, CACNG7, CADM1, CADM2, CADM3, CALB2, CALY, CAMK2A, CAMTA2, CAPN3, CAPS, CAPS2, CASP2, CBLN3, CCAR1, CCBE1, CCDC137, CCDC183, CCDC33, CCDC81, CCDC85C, CCDC86, CCDC89, CCDC9, CCL26, CCND1, CCNE2, CCNG2, CCT2, CD163, CD2, CD226, CD34, CD72, CD83, CDC25A, CDC45, CDC6, CDCA4, CDCP1, CDH23, CDHR3, CDHR4, CDK18, CDK5R2, CDKN1A, CDKN1B, CDKN1C, CDKN2D, CDR2, CDS1, CEBPD, CEMIP, CENPM, CENPP, CENPS, CENPU, CEP135, CFAP184, CFAP206, CFAP44, CFB, CGNL1, CH25H, CHAC1, CHAC2, CHAF1A, CHAF1B, CHAMP1, CHMP1B, CHMP6, CHPF, CHRDL1, CHRM2, CHRM3, CHST1, CHST10, CHSY3, CIMAP1B, CIMAP1C, CIMAP3, CKB, CLCF1, CLCN6, CLCNKA, CLDN14, CLDN2, CLDN7, CLDND2, CLEC18B, CLEC2A, CLIC3, CLN6, CLSPN, COA3, COA7, COG6, COL11A1, COL11A2, COL19A1, COL1A2, COL21A1, COL28A1, COL3A1, COL4A3, COL9A2, COLEC10, COQ8A, CPN2, CPNE9, CPZ, CRB1, CREB3L3, CRELD1, CROT, CRPPA, CRYAB, CRYL1, CRYM, CSDC2, CSF3, CSGALNACT1, CSRP2, CSRP3, CTF1, CTH, CTNNA2, CTNS, CTPS1, CTRL, CTSO, CTXN1, CUL7, CXCL2, CXXC4, CYP11A1, CYP19A1, CYP1B1, CYP27B1, CYP2E1, CYP39A1, CYP3A5, CYTIP, DAB2, DACH1, DACT3, DAPK1, DAPL1, DAZL, DBP, DCLK2, DCLRE1A, DCLRE1B, DCT, DCTPP1, DDIAS, DDIT3, DDIT4, DDIT4L, DDX20, DDX28, DDX31, DDX39A, DDX52, DDX56, DEDD2, DENND3, DEPP1, DERL3, DES, DGAT2, DGCR8, DHCR24, DHCR7, DHODH, DHRS1, DHX34, DHX37, DHX58, DIRAS1, DIRAS2, DISP2, DKK1, DKKL1, DLG2, DLG4, DLL1, DLX2, DLX6, DMGDH, DMKN, DNAH2, DNAI1, DNAI3, DNAJC1, DNAJC9, DNHD1, DNM3, DOK3, DOLK, DOT1L, DPYSL4, DRC3, DRC7, DRC8, DRD4, DRGX, DTL, DUOXA1, DUS3L, DUSP1, DUSP6, DUSP8, E2F2, E2F8, EAF2, ECM2, EDNRB, EEF1AKMT3, EFNA3, EGF, EGLN3, EGR2, EHD1, EID3, EIF4A2, ELANE, ELF3, ELL2, ELL3, ELOVL5, ENC1, ENPP2, ENPP3, EPB41, EPB41L4A, EPC2, EPHA5, EPHB3, ERBB4, EREG, ESCO2, ESM1, ESRRB, ETS1, EVI2B, EVL, EVX2, EXD3, EXO1, EXO5, EXOC6, EXOG, EXOSC2, EXOSC3, EXOSC4, F11R, F2RL2, FADS2, FAIM2, FAM111B, FAM114A1, FAM124A, FAM131C, FAM167B, FAM169A, FAM193B, FAM219A, FAM222A, FAM8A1, FANCM, FASN, FBLN2, FBXL15, FBXL8, FBXO10, FBXO2, FBXO28, FBXO32, FCGR2A, FCRLA, FDFT1, FDX2, FEN1, FERRY3, FGD3, FGF11, FGF12, FHIT, FHL2, FIBCD1, FICD, FKBP7, FLCN, FLI1, FLVCR2, FN3K, FOSB, FOSL1, FOXN3, FOXO4, FOXRED2, FRMD7, FRY, FSIP1, FXN, FXYD1, FZD1, FZD7, G0S2, GAB2, GABARAPL1, GABBR1, GABRA2, GABRB1, GABRR2, GADL1, GALNT15, GALNT16, GAS2, GATA3, GATM, GBP2, GBP4, GBP5, GCG, GCKR, GCNT3, GDF15, GDPD5, GDPGP1, GEMIN4, GEN1, GFPT1, GGT5, GINS1, GINS2, GINS4, GIPR, GJD3, GLI1, GLRX2, GMNC, GNAL, GNAO1, GNAT2, GNG7, GNRH1, GOLGA2, GOLGA8N, GOLGA8Q, GOLGA8R, GOLT1B, GP1BB, GPATCH4, GPC2, GPC5, GPM6A, GPR150, GPR155, GPR173, GPR75, GPRASP1, GPRC5A, GPRC5B, GPRIN3, GPT, GRB7, GRHL1, GRID2, GRIK1, GRIK2, GRIN2A, GRIN3A, GRIP2, GRM1, GRM8, GRWD1, GSDMB, GSG1, GSTA4, GTF2H1, GUCA1B, H1-0, H1-10, H2AC8, H2BC21, HAND2, HAPLN2, HAS3, HBEGF, HCFC1R1, HDAC5, HEATR3, HEATR5A, HECA, HELLS, HERPUD1, HES1, HES6, HES7, HESX1, HGH1, HHIPL1, HILPDA, HK2, HLF, HLX, HMGCR, HMGCS1, HNRNPM, HOPX, HOXD1, HOXD12, HOXD3, HR, HSBP1L1, HSD11B1, HSD11B1L, HSD17B6, HSP90B1, HSPA2, HSPA4L, HSPA5, HSPB3, HSPG2, HTRA4, HYAL1, ICAM5, ID1, ID4, IDH2, IDI1, IER3, IFITM1, IFT20, IGFN1, IKBKE, IL12RB1, IL15, IL17B, IL18R1, IL1B, IL1R1, IL20RB, IL21R, IL24, IL4I1, IMP3, IMPA2, ING1, ING4, INHBE, INKA2, INPP5D, INPP5J, INSC, INSIG1, INTS9, IRX5, ISL1, ISM1, ISYNA1, ITGA10, ITGA9, JAG2, JAK3, JAM2, JMY, KALRN, KAZALD1, KBTBD8, KCNA4, KCNAB2, KCNAB3, KCND2, KCNE2, KCNE3, KCNE4, KCNH7, KCNIP2, KCNIP4, KCNJ9, KCNK2, KCNK6, KCNMB4, KCNN3, KCNQ4, KCNT2, KDELR2, KDELR3, KDM7A, KDM8, KDR, KIAA0825, KIAA1755, KIF24, KIF5A, KIFC2, KIZ, KLC4, KLF17, KLF2, KLF4, KLF8, KLF9, KLHDC7B, KLHL21, KLHL24, KLHL31, KLKB1, KLRC3, KRABD1, KRT15, KRT16, KRT34, KRT75, KRT8, KRTAP4-1, KYAT1, L3MBTL1, L3MBTL2, LAMB3, LAMC3, LANCL2, LAYN, LBH, LBP, LCMT2, LDAF1, LDB2, LDB3, LDHD, LENG8, LEPR, LGI1, LGI4, LHB, LHPP, LHX9, LIF, LIN7B, LINGO2, LIPC, LIPE, LIPG, LMAN1, LMCD1, LMLN, LMO4, LMOD1, LMTK3, LNP1, LONRF2, LONRF3, LOX, LOXL4, LRAT, LRGUK, LRMDA, LRP1B, LRP2BP, LRRC1, LRRC4, LRRC46, LSAMP, LSG1, LSMEM1, LSP1, LTBP2, LURAP1L, LVRN, LY6D, LY6G5C, LYAR, LYPD3, LYRM9, LYVE1, MACROD1, MAD2L1BP, MAF, MAGED1, MAGEF1, MAGEH1, MAK16, MAML3, MAOA, MAP2, MAP3K7CL, MAP3K8, MAP6D1, MAPK13, MAPK8IP2, MAPT, MARCHF1, MARCHF4, MARS2, MAST1, MATN2, MBOAT4, MCEE, MCF2L2, MCHR1, MCL1, MCM10, MCM2, MCM3, MCM4, MCM5, MCM7, MDGA2, MDM2, ME3, MED17, MED8, MEDAG, MEF2C, MEGF6, MEIG1, MELTF, MILR1, MINAR1, MINDY4, MISP, MISP3, MKNK2, MLXIPL, MMACHC, MMP28, MMS22L, MRM2, MRPL1, MSC, MSH2, MSMO1, MST1, MT1M, MTARC2, MTBP, MTERF1, MTFR2, MTHFD2, MTSS1, MTTP, MTUS2, MUC1, MUL1, MVD, MXD3, MXI1, MXRA8, MYLK2, MYO15A, MYO18B, MYO7B, MYOG, MYOM1, MYOZ2, MYRF, N4BP2L1, NAALADL2, NADK2, NAMPT, NAPRT, NAT1, NAT10, NAT14, NAT16, NAV3, NBAS, NCAM2, NCAPG, NCBP1, NCF2, NCOA5, NDNF, NEBL, NEUROD1, NFATC4, NFE2, NFIL3, NFKB2, NFKBIB, NFRKB, NHSL1, NID1, NIFK, NIP7, NKPD1, NLN, NLRP3, NMB, NME5, NOL11, NOL4, NOL8, NOL9, NOP14, NOP16, NOP2, NOP53, NOP56, NOTUM, NPAS1, NPAS3, NPFFR1, NPR3, NR0B1, NR4A1, NR4A2, NR4A3, NRCAM, NRG3, NRN1, NRP2, NRROS, NT5M, NTN5, NTNG2, NTSR1, NUDT18, NUFIP1, NUP35, NUTM2A, NUTM2D, NXF3, NXNL2, NXPH3, NXPH4, NYAP1, ODAD1, ODAPH, ODC1, OMP, OPN4, OR2AG2, ORC1, ORC5, OSBPL7, OSCAR, OTUD1, OTUD6B, OVGP1, OXTR, P2RY4, P3H2, PADI1, PAK1IP1, PAK6, PALB2, PALM2AKAP2, PAPPA2, PAPSS2, PAQR6, PAQR9, PASK, PBDC1, PCBP3, PCDH10, PCDH15, PCDH18, PCDHGB7, PCED1A, PCED1B, PCK2, PCSK4, PDCD4, PDCL3, PDE12, PDE1C, PDE3B, PDE4A, PDF, PDGFRB, PDIA5, PDK4, PDRG1, PDSS1, PDZD7, PELI1, PELI2, PER1, PERM1, PFAS, PGM2L1, PGM3, PGRMC2, PHF24, PHGDH, PHKG1, PHLPP2, PHYHIP, PIANP, PIERCE2, PIH1D2, PIK3IP1, PIM1, PINX1, PIP5KL1, PIPOX, PIR, PKD1L2, PLAT, PLAU, PLCD4, PLCE1, PLCXD2, PLD1, PLD6, PLEKHA7, PLEKHF1, PLPP3, PLXNA2, PLXNB3, PLXND1, PNCK, PNO1, PNPLA7, PNRC1, POFUT2, POLR1A, POLR1B, POLR1G, POLR3B, POLR3D, POMK, POU2F2, POU3F2, PPAN, PPARGC1B, PPFIA3, PPFIA4, PPL, PPM1H, PPM1J, PPM1K, PPM1L, PPP1R10, PPP1R13L, PPP1R3E, PPP1R3G, PPP1R9A, PPP4R4, PRCD, PRIM1, PRKN, PRMT6, PROB1, PROC, PROK2, PRPH, PRR18, PRR22, PRR36, PRRC1, PRRT1, PRRT2, PRSS27, PRSS35, PRSS53, PRX, PSAT1, PSD2, PSD4, PSMC3IP, PSME3, PTAFR, PTCH1, PTER, PTPRF, PTPRH, PYCR1, PYCR3, PYY, QPCTL, QRICH2, RAB11FIP4, RAB15, RAB17, RAB26, RAB33A, RAB36, RAB37, RAB3A, RAC3, RAD51AP2, RAD51C, RALGPS1, RANBP3L, RAPGEF3, RAPGEF4, RAPGEF5, RASA4, RASEF, RASSF4, RBL1, RBM24, RBM38, RBM43, RBM44, RBM45, RBM46, RBMS3, RCN3, RCOR2, RDM1, REEP6, REM2, REP15, REPS2, RFPL4B, RFTN2, RHBDL1, RHBDL2, RHOBTB1, RIMBP3, RIOX1, RMI1, RNASE4, RND2, RND3, RNF122, RNF208, RNF6, RORB, RORC, RPAP2, RPF2, RPS10, RPS6KA2, RPTN, RPUSD1, RRP1, RRP15, RRP36, RRP9, RRS1, RSPH4A, RSRP1, RTBDN, RTN2, RUMY2, RUSF1, RYR1, S100Z, S1PR2, S1PR5, SAMD14, SAMD15, SAMD5, SAP25, SAT1, SAXO4, SAXO5, SCARF2, SCD, SCG2, SCGB2B2, SCLY, SCN1A, SDHAF1, SDK2, SEC23A, SEC24A, SEC31B, SELENBP1, SEMA3B, SEMA4G, SEMA6B, SEPTIN1, SERPINA5, SERPINB2, SERPINB3, SERPINB4, SERPINB8, SERPIND1, SERPINH1, SERTAD1, SERTAD4, SESN3, SETD5, SETMAR, SF3B4, SFR1, SGCA, SGCG, SGK2, SH2B3, SH2D3C, SH2D5, SH3BGR, SH3YL1, SHBG, SHISAL1, SHLD3, SIAH2, SIGLEC9, SIM1, SLC12A5, SLC12A8, SLC14A2, SLC15A2, SLC16A6, SLC17A5, SLC1A1, SLC1A2, SLC1A5, SLC22A14, SLC22A17, SLC24A3, SLC25A19, SLC25A23, SLC25A41, SLC26A8, SLC26A9, SLC27A1, SLC29A2, SLC29A4, SLC2A12, SLC2A3, SLC2A4, SLC33A2, SLC35F1, SLC36A1, SLC43A2, SLC44A4, SLC48A1, SLC4A3, SLC4A5, SLC5A12, SLC5A3, SLC6A12, SLC6A6, SLC6A9, SLC7A11, SLC7A5, SLC9A9, SLCO2B1, SLFN13, SLIT3, SLITRK3, SMIM14, SMOX, SMTN, SMTNL2, SNAI1, SNAI2, SNCG, SOAT2, SOCS2, SOD2, SORBS1, SORCS2, SOX15, SP5, SPAG4, SPARC, SPATA4, SPATA45, SPEF1, SPHK1, SPICE1, SPIN2B, SPINT2, SPOCK2, SPOCK3, SPOUT1, SPRY4, SPTBN2, SPTBN4, SQLE, SRGAP2C, SRGAP3, SSBP2, SSX1, ST6GALNAC3, ST8SIA1, ST8SIA4, STAC2, STAR, STARD4, STARD5, STAT4, STAT5A, STING1, STK32C, STON1, STON2, STX1A, STXBP6, SURF2, SYCE1L, SYCP2, SYNDIG1, SYNM, SYP, SYT13, SYT7, TACR1, TACSTD2, TAF9B, TAGLN, TAS2R19, TAS2R20, TAS2R31, TBC1D8B, TBX19, TBX6, TCEA2, TCF21, TCF24, TCIM, TCP11L2, TDRD12, TEKT2, TEKTIP1, TELO2, TENM2, TENT5B, TENT5C, TESK2, TEX10, TEX19, TFAP2A, TFAP2E, TGFB2, TGFB3, TGFBR3L, TGFBRAP1, TGS1, THAP2, THEMIS2, TIAM2, TIGAR, TIGIT, TIMP3, TIPIN, TKT, TLCD5, TLE2, TLR10, TLR3, TM4SF1, TMC1, TMCC2, TMED6, TMEM106A, TMEM119, TMEM129, TMEM132B, TMEM143, TMEM178A, TMEM190, TMEM200A, TMEM200B, TMEM214, TMEM217, TMEM243, TMEM263, TMEM270, TMEM39A, TMEM45A, TMEM59L, TMEM79, TMEM86B, TMEM8B, TMOD1, TMOD4, TMPRSS15, TMT1A, TNF, TNFAIP6, TNFRSF10C, TNFRSF10D, TNFRSF12A, TNFRSF13C, TNFRSF9, TNFSF14, TNNC1, TNNI3, TOE1, TOGARAM2, TOR4A, TP53I3, TPD52L1, TPST2, TRABD2B, TRAPPC9, TRIB3, TRIM26, TRIM69, TRIQK, TRMT10C, TRMT6, TRMT61A, TRNP1, TRPM3, TRPV1, TSC22D3, TSEN2, TSHZ2, TSLP, TSNAXIP1, TSPAN1, TSPAN10, TSPAN13, TSPAN15, TSPAN33, TSPAN7, TTBK2, TTC23L, TTC3, TTC32, TTC39A, TTLL3, TUB, TVP23A, TWIST1, TWNK, TXNIP, TXNRD1, UBE2V1, UBR7, UCN2, UCP3, UHRF1, ULBP1, ULK1, UMPS, UNC5B, UNC5CL, UPB1, URB2, USP43, UTP14A, UTP15, UTP20, VAMP1, VAMP2, VASN, VCAM1, VEGFD, VGLL3, VILL, VMA12, VMAC, VNN1, VSIG8, VTN, VWCE, VWF, WAS, WDCP, WDR4, WDR49, WDR74, WDR77, WDR81, WIPI1, WNT2B, WNT7B, WTAP, XBP1, XRCC2, XYLB, YJEFN3, YPEL2, YPEL3, YPEL4, ZBED5, ZBTB22, ZBTB5, ZBTB7C, ZC2HC1C, ZC3H12A, ZC3H12B, ZC3H4, ZC3H6, ZC3HAV1L, ZCCHC7, ZDHHC11, ZDHHC24, ZFC3H1, ZFP36L1, ZHX1-C8orf76, ZNF107, ZNF124, ZNF195, ZNF232, ZNF25, ZNF268, ZNF319, ZNF324B, ZNF354B, ZNF367, ZNF385B, ZNF439, ZNF460, ZNF467, ZNF469, ZNF48, ZNF480, ZNF512B, ZNF546, ZNF550, ZNF551, ZNF555, ZNF587, ZNF587B, ZNF599, ZNF619, ZNF641, ZNF678, ZNF710, ZNF766, ZNF772, ZNF778, ZNF782, ZNF786, ZNF79, ZNHIT2, ZP1, ZSCAN16, ZSCAN25, ZWINT
